Source: Rummagene, which extracts columns of genes from supplementary tables. Genes are given as human symbols even where the study used another organism, and not in the table's order.

Genes (17): IFNL3 HLA-B TPMT SLCO1B1 CYP3A5 CYP2C9 G6PD CYP2D6 GRIK4 ANKK1 DPYD CFTR UGT1A1 CYP2B6 VKORC1 CYP4F2 CYP2C19
Column: microarrays-05-00012.nxml--Genes
Caption: 17 genes with “high” evidence (Level 1A or 1B) of a drug-modifying effect (see **Table 1**)  Genes considered to have high levels of evidence for effects on drug responses according to PharmGKB and CPIC Gene and Drug GuidelinesHLA-BCYP2C19CYP2D6UGT1A1TPMTDPYDCFTRCYP2C9G6PDSLCO1B1CYP3A5VKORC1IFNL3CYP2B6CYP4F2ANKK1GRIK4

Paper: PMC5003488
